Source: Rummagene, which extracts columns of genes from supplementary tables. Genes are given as human symbols even where the study used another organism, and not in the table's order.

Genes (1358): SRFBP1, AURKB, ACTG1, SMC2, NOL12, MRPL27, MTPAP, POLR1B, LSM5, RBM28, POLR3H, DAP3, HYPK, TRIAP1, INTS4, CDC7, PPAN, ATP6AP1, CWC22, POMP, RPS4X, SGO1, SRP9, PRPF40A, ANAPC2, ELP6, MVK, RFC2, PCID2, ATP6V1D, SLU7, HEATR1, PPIL2, RPL35A, POLE2, ACTR2, RPL26, DIS3, DNTTIP2, HAUS7, INTS9, SPC25, PSMA3, GTF2E2, HJURP, SRP54, CPSF2, TTK, INCENP, ERCC3, DHDDS, LCE1E, PHAX, RPL38, EIF4B, RPL19, TXNL4B, SPCS3, PPP1R8, RABGGTA, WEE1, SNIP1, TEX10, ACTR1A, ANAPC11, OGT, UTP11, PRPF3, PRPF8, TOP2A, TBL3, RPF2, CHEK1, RBM25, HSPA5, CIAO1, PTPA, RPS19, PRPF38A, MED29, XRCC5, SNRNP27, ERCC2, SKIC8, DYNLRB1, SMG5, POLR2F, DGCR8, RPL7L1, MAD2L1, TBCE, RRS1, PLK1, RPL37, DTL, ZBTB35, ALG13, POLD1, CSE1L, POLR1F, PRPF6, EXOSC6, COPG1, BANP, SRSF2, EIF4G2, WDR82, RPS27A, SNRPC, ATP6V0C, PFN1, CPSF3, POP7, EIF3E, ALYREF, ZMAT2, SMG1, UQCRQ, KLC2, CNOT3, TFIP11, RPL23, LAS1L, MED26, ISY1, DHX16, LSM11, ARMC7, CSTF1, MRPL4, EIF3M, POLR1H, CDC40, ISCU, RPP38, PPP1CA, ALG1, PWP2, ATP6V1G1, PAK1IP1, IFITM3, FTSJ3, RRN3, DHX38, RBM14, ALG2, NSF, GPN2, TUBGCP4, RBBP6, SMC5, ATP6AP2, RBM22, NUP107, RPL3, POLR3E, RRP9, GTF2F2, PDAP1, TICRR, HAUS1, EIF2S1, CDC73, SMC1A, PAF1, PUF60, HUWE1, SCFD1, BPTF, RBM42, ARGLU1, NCBP2, GNL3, EBNA1BP2, WDR12, PPIE, PGK1, GLE1, AFG2B, KANSL1, WDR55, PHF5A, MED11, ATRIP, MIS12, KIF11, RPL36AL, NCAPG, TOMM22, COPS4, RPS12, EEF1B2, HMGCS1, EFL1, C19orf53, PSMA4, RPL8, PMPCB, RPL35, PRELID3B, SMAGP, POLR3A, MST1, MED31, DDX18, METTL3, STX5, NAA15, PHB1, VPS51, ELP3, CD8B, SRP19, TRAPPC5, HIRA, TELO2, SOD1, RPP40, LILRA6, ESF1, LSM4, EIF1, CMTR1, SF3A3, NUP85, ADSL, TAF8, BIRC5, ALG14, HSPE1, SIN3A, TUBGCP5, GTF3C4, GABPA, EIF2S3, ATP6V1H, SF1, DCTN4, GTF2F1, NUBP1, XRN2, CTR9, YARS2, GTF2A2, DDX55, MRPL21, DSN1, HTATSF1, RACGAP1, RPS24, HAUS3, PSMG3, TONSL, RRP1, SMC6, DDX6, NOC3L, USP36, TTI1, UPF2, ALG11, PSMB4, MCM6, SNRNP40, CHCHD1, AFG3L2, PRC1, YJU2B, LONP1, POLR3K, POLR2I, FIP1L1, NHP2, PKM, RAD21, CTNNBL1, RAD51D, PLK4, TAF12, ZNF574, NOL10, NOL11, CPSF6, EXOSC2, SON, VPS28, CHMP2A, CDC5L, RFC5, DDX54, SDHAF2, NAA50, SAE1, SF3B4, ANAPC1, POLR2B, PAM16, SUPT5H, CDC27, NRDE2, SKA3, EIF5, PRAC1, RPL5, ZNF207, WDR36, SNAPC5, OSBP, MCM5, ANAPC4, TNPO3, COPS6, SMU1, CENPC, RRP15, TERF1, PSMD13, YEATS4, RNPS1, TAF1, RPS8, RUVBL1, SMG6, NOL7, EXOC1, SRRM1, BUB3, RPSA, UBA52, FDPS, PSMD2, NLE1, PHB2, NPM1, SRSF10, GTF3C2, EIF5A, MMS22L, RRP7A, PSMB7, RCL1, CCDC174, COPZ1, URB1, TIMM44, HNRNPU, FNTA, POTEI, COPE, SLC9B1, DKC1, CENATAC, MRPL53, RPS15, HAPLN2, PPP1R11, CLEC18C, ZBTB11, TPX2, CHD4, PRAMEF18, TOP1, TAF6, SNW1, POLD3, NMD3, RBM17, MED17, NPAT, PGS1, COG8, COG3, SNUPN, CCNA2, TPI1, COX6A1, SSU72, GPR61, SEC61G, EIF3B, RFC4, SNRPG, EEF1A1, SF3A1, SAMM50, RPL17, RPS3, PRMT5, SAP30BP, PISD, LCE2A, NOP9, INTS5, ATP6V1A, DDX11, TAF1C, SMC3, RPL4, PRIM1, KIF4A, PTCD3, GGPS1, PCF11, SRP68, TCP1, PSMA2, ATP6V0B, CCNK, NKAP, TRAPPC11, DDX47, NUDT21, MCM10, IARS2, WDR77, WDR75, RPL37A, DR1, SNAPC2, UTP15, MRPL43, SKP1, SPRYD4, TIMM29, KIF18A, XRCC6, MEPCE, PPP1R15B, NELFB, EEF2KMT, MCM7, ATP6V1C1, VMP1, XAB2, ZNF559, NAA25, GPKOW, RASA4, PDCD11, SLC35B1, NUDC, PSMC6, RBMX, NFYB, IPO11, MRPS5, POP4, BYSL, PWP1, AAMP, HINFP, LSM3, ARPC3, GSPT1, ELP2, CEBPZ, ELL, RPL27A, TRRAP, MOCS3, DDX46, ISCA2, GTF3C5, TIMM10, RHOQ, HNRNPM, SRBD1, PSMD8, TTC1, PCBP2, CENPT, NUP98, SENP6, GMPPB, BOP1, TOPBP1, TIMCC, MRPS10, LCE1A, HNRNPK, RTF1, EXOSC7, MRPL49, RPF1, WDR25, MRPS14, RPS2, METTL16, PSMB2, AURKA, TTC27, ZNF492, LETM1, CCT6A, RAE1, MCM4, CLTC, SNAPC3, DHX37, DHX36, NIFK, CDC23, SRPRA, SF3B1, PSMD6, DCTN3, IMP4, MOB4, SNRPF, CHMP4B, RPS15A, CRIPTO, GTF2H2, RIOK2, MAT2A, WDR5, PPAT, COX17, CINP, RPS9, ATP2A2, NOC4L, MMS19, HYOU1, ILF2, COPS2, HNRNPH1, CENPA, INTS1, MAX, PPP1R10, RUVBL2, WDR43, SRSF11, GMPS, SART1, DCTN2, PFDN2, DDX23, RPS29, HSPA9, WDR70, DNAJC17, MED6, INTS3, TSG101, TRMT5, DMAP1, TPT1, NUP62, RANBP2, GEMIN8, MRPL34, BRD4, TTI2, HMGCR, CHERP, RPA2, LENG8, FBXO5, EIF6, EXOC3, SDAD1, PGAM4, ECT2, GTF2A1, TOMM20, ARL2, CKAP5, RPS10, MT1E, SDHD, XPO1, RRP12, GFER, ACTL6A, MNAT1, NRBP1, NSL1, MRPS18A, RPL30, CDT1, PES1, CDK7, MED27, PSMA6, GRPEL1, AHCTF1, UBL5, PSMD12, C9orf78, EIF4E, SRSF3, MTBP, MAD2L2, EMC7, MFAP1, CACTIN, PMF1, NDOR1, MCM2, ELAC2, RBM8A, THAP1, PPP4C, RPL18, GEMIN4, MLST8, NOL6, INTS2, PCBP1, USP39, UBE2N, NOP16, ESPL1, EIF3G, FBL, PRP4K, SUMO2, BCL2L1, MED21, VPS41, CDC26, RPP21, SEC13, PSMC2, DNAAF10, YKT6, OIP5, ZMAT5, TRAIP, PPWD1, CDCA5, UBR4, PSMC1, TSEN2, CLSPN, INO80, DDX41, ATP6V1B2, SRSF7, SYMPK, KTI12, CRCP, TRNT1, ZRSR2, ERH, SMARCB1, SMARCE1, MRPS34, COPS8, RPL27, HMGA1, ZPR1, TINF2, RCC1, SNRPE, CEP192, EXOSC3, RBBP4, ILF3, EMC3, POLE, TAF7, RACK1, PSMB3, PSMC4, NSMCE3, DNAJC8, RIOK1, SPDYE1, CLP1, CHCHD4, GOSR2, GNB1L, TUT1, LTV1, BUB1, ZNHIT6, LSM10, NEDD8, NDUFAB1, ATP1A1, ALDOA, SNRPD1, PPIL4, NGDN, DCTN5, DDX20, TUBB, PSMD7, AHCY, SEC16A, ABCB7, SLC7A6OS, COPB1, RPS16, NUP43, USP37, ACIN1, CHMP6, TRAPPC8, PSMA5, POLR1C, BUD31, NUP133, PRPF4, UTP6, THOC2, NFYC, EXOSC4, RPS23, CHMP3, VMA12, RPE, DDX49, SRPRB, CCDC59, NDUFB9, WNK1, GAPDH, SDE2, UBE2I, RPS11, NUS1, TRMT112, SRCAP, FSAF1, DAD1, SYF2, HAUS4, RNGTT, CTDP1, RPL6, YY1, ATP6V1F, DDX21, MAGOH, LYRM4, ANKLE2, GBF1, ETF1, TAF2, XPO5, SNRNP70, NCAPG2, PDRG1, RPN1, CENPW, PKMYT1, YRDC, THOC7, POTEM, SUPT16H, PSMD14, KCMF1, KIN, TIMELESS, MPHOSPH10, NCBP1, PI4KA, PRPF18, POLR2H, GTF2E1, TARDBP, MCM3AP, CYCS, PSMD1, EP400, PDCD7, WDR33, NUP93, CAPZB, ELP4, GEMIN5, PSMB6, MED28, DNAJA3, FDX2, RPP14, ACTR8, ICE1, TGS1, CCT2, AQR, EXOSC8, ZBTB17, CUL1, GRWD1, NVL, OTOP1, WDR7, MED20, RNF113A, POLR3B, RPL9, UBB, NUTF2, UBA3, NUP54, TSR1, DDB1, GINS3, SLC25A3, ARIH1, NOPCHAP1, PSMB1, MRTO4, DDX42, CWF19L2, BRF2, CCAR1, DHX15, CHAF1A, EIF2B2, COQ4, GTF2H3, NUP205, VPS72, EIF4G1, RPS21, PSMA1, NFS1, TSR2, OSTC, RBBP5, SNRNP25, RPS13, RSL24D1, SMNDC1, FNBP4, CDK9, TRAPPC4, MFN2, TMA16, TUBA1C, AATF, DDX52, SDHC, TFRC, BDP1, LRR1, PFDN6, PLRG1, RPL31, UTP4, POLD2, DDX56, HAUS6, RBMXL1, PPA1, FARSA, EIF4A1, SART3, TANGO6, FARSB, PELP1, MAGEA6, KAT8, AQP7, FAM32A, NUCLEOLIN, PPIA, FEN1, PPP1R7, PRMT1, TSLIG1, CCT3, DNAJC9, UTP23, SBNO1, RPA3, ZC3H8, IPO9, RPL18A, NOP14, EIF2B1, SMC4, EIF3F, MED9, IGBP1, PNO1, TIMM23, SURF6, SEC61A1, NUBP2, LSM7, MED18, RANGAP1, POLR2G, MCM3, GGTLC2, VCP, EIF3A, HAUS5, YBX1, SUGP1, TRAPPC3, PSMA7, TAF1B, DYNC1H1, RBM48, ACTR6, MZT1, USP10, RPL15, U2SURP, UBTF, LSM2, CTCF, RBM39, RSL1D1, PAXBP1, RBM19, EIF1AX, DIMT1, RPAP1, KRR1, RAD9A, CCNH, NPLOC4, CMPK1, CCT7, ZCCHC9, ANAPC10, ORC1, AIRIM, MED4, UBE2L3, OSGEP, RPS6, RPS19BP1, METTL14, DBR1, HCFC1, BCAS2, NDUFS5, ACTR10, PPIAL4G, TFB2M, EIF4A3, SNAPC4, RFC3, ABCF1, ATP6V0D1, BMS1, SNRNP35, GEMIN7, MTOR, UPF1, RNPC3, EIF1AD, VARS2, GPN3, RBBP8, ZNF830, PNN, KAT5, SF3B3, CDC42, PDCD2, DUT, POLR1A, RPL13A, RPS7, HNRNPC, POLR2C, ELP5, SS18L2, RPN2, PPP1R12A, SNRNP200, LSG1, NUFIP1, CDC37, IK, SF3B2, ISG20L2, RFT1, EIF3I, TBCD, PREB, URB2, CPSF1, RPL32, FAU, EXOSC9, POLA1, WDR46, TTC4, SNRPD3, DNM2, PRELID1, RPLP1, NOP2, TOMM40, ORC6, KANSL2, UQCRH, DONSON, USPL1, TUBGCP3, SPC24, TIMM13, UBAP1, OPA1, WBP11, MED14, RPL28, CTU2, RPS18, DHPS, GTF2H1, DENR, GNL3L, POLR2D, MIS18A, DDX24, CDC6, MDN1, POLR3F, RNF20, URM1, KNL1, MRPL57, RBX1, FNTB, EEF2, GPN1, TP53RK, CDC16, MRPL38, DDX5, EIF2B4, DHX9, ZC3H18, TXNL4A, RPAP3, UTP18, TBP, PABPN1, MRPL35, TIPIN, CDK1, ARCN1, SF3B5, UTP3, GEMIN6, CDK2, RPLP2, NXF1, KRT86, RAD51C, SNRPD2, EEF1G, CPSF4, ATP6V1E1, PTPN23, HMGN2, SSRP1, RPP30, TXN, EFTUD2, PSMC3, CCT5, MED7, ZNF335, TUBGCP6, PIK3C3, DNMT1, UTP20, PPP2R3C, MED8, TOP3A, WBP1, EAPP, TSEN54, DYNC1I2, TUBA1B, NCAPD3, NAPA, CIAPIN1, ABCE1, SPCS2, TADA2A, COPA, NAA20, NIP7, FOXD4, DHX33, SASS6, EIF2B5, SRSF1, PSMD3, DHX8, MRPL55, EWSR1, CCT8, PSMD11, RMP64, COPS3, EIF2B3, HAUS8, RPL7, TAF5, DDX59, MARS2, GUK1, PGAM1, NDUFAF8, PDPK1, CSNK2B, RPL23A, SFPQ, IPO13, AFG2A, CCDC86, CENPK, SRRT, CLNS1A, MYC, DPAGT1, GAR1, NUMA1, SETD1A, GINS1, MASTL, SLC39A7, TUBG1, TUBGCP2, HNRNPL, ZNF407, BANF1, NOP56, HGS, NCAPH2, PRPF31, PNPT1, POP1, NUP160, PCNA, MRPL41, PABPC1, RPL11, MED22, THOC3, CDC20, NPIPA5, PPP1CB, CDC123, POLR2L, MYBBP1A, MIS18BP1, SUPT6H, SNF8, RABL2A, GPS1, DTYMK, SEH1L, NDUFB3, SAP18, SEC63, RAN, VPS25, RPS5, RPS20, U2AF2, PAFAH1B1, POLR3C, POLR2E, PSMB5, AK6, HSPD1, RNMT, SNAPC1, VDAC1, GTPBP4, TRAPPC1, NAA10, SF3A2, GINS2, THOC5, GTF3C1, CENPI, SARS2, RPTOR, NEDD1, SUPV3L1, PSMG4, CCDC107, TTF1, RPL36, WDHD1, RBMX2, NUP153, ECD, SPDL1, POP5, VPS13D, SFSWAP, NOL8, RPL21, SBDS, RINT1, FCF1, MRPS22, RPAP2, DDX51, RPLP0, NCAPH, GTF2B, WDR3, NOP10, GTF3A, CENPE, PLA2G10, NOL9, EIF3H, CENPN, TBCC, BORA, MRPL10, RPL13, NRF1, PSMD4, PFDN5, SNU13, RPS25, GTF2H2C, CDC45, NOLC1, SACM1L, NACA, TBCB, CCNB1, MCRS1, RPL10, NOB1, RPL10A, EXOSC5, LSM6, KPNB1, HDAC3, IMP3, SNRPB, AGAP6, WDR74, RRM1, EIF3D, NUDCD3, SPOUT1, NDC80, PSMC5, RPS28, LUC7L3, MRPS16, RPS14, RTCB, PMPCA, MRPS21, THOC1, VMA22, BRF1, WDR18, MED30, KIF23, DPH3, TPR, EXOSC10, DCLRE1B, CHAF1B, RPL12, RABGGTB, IPO7, TAMM41, CCT4, USP17L5, GINS4, NUP214, NELFA, NOM1, ANAPC5, EXOSC1, RAD51, UBA1, VPS18, ZNHIT2, DDX27, RPL36A, KIF20A, STX18, NAT10, CDCA8, SHQ1, ABT1, NOP58, TMEM258, TIMM9, POLA2, BUB1B, INTS8, PPP1R2, NOC2L, SYS1, POLR2K, URI1, TTF2, MRPL45, RPA1, DDOST, PRPF38B, BRIX1, USP8, NUP88, CRNKL1, ROMO1, LIN52, USP5, UBE2M, UXT, CSTF3, RAD17, ATR, AKIRIN2, MRGBP, DCTN6, NCAPD2, SPRTN, KANSL3, UBA2, GTF2H4, SRP72, RPL34, PRPF19, NUF2, RPL7A, TAF10, MAK16, GNL2, BUD13, RPL14, RPAIN, SRP14, EIF2S2, NUP155, PGD, INTS7, YTHDC1, PPIL1, COPS5, COPB2, THG1L, POLR1E, NSA2, DDX10, RPL24, SNRPA1, KRT8
Column: 12864_2021_8129_MOESM1_ESM.xlsx-FiPer_Average-hgnc_id

Genes (1357): DAD1, VPS13D, COG8, CHMP3, SMC1A, OTOP1, DTL, NOL9, SUMO2, GNB1L, COPB1, BRD4, RPS24, ZNF207, RAD51D, DNAJC8, CHMP6, EBNA1BP2, MTPAP, DDX5, VPS25, INTS3, CMPK1, MCM4, THOC3, EWSR1, PPP1R12A, PSMB1, RNPC3, GEMIN7, MCM7, DDX49, YARS2, TSG101, SUPT5H, SF1, THOC2, PSMD3, NUMA1, RNF113A, ATP6V1A, RABGGTA, LSM2, NOL7, CRNKL1, TSLIG1, YRDC, INTS4, RBBP4, CDC27, RPS29, PPP4C, NELFB, TIMELESS, PSMD11, CDC37, CHD4, RAD21, ELP4, SEC13, EXOSC1, SLC9B1, SNRPE, SNRNP27, SKP1, NOC4L, MRPL35, IARS2, SRP72, NOL8, PCF11, KIF18A, SRP19, SAP18, ANAPC10, DDX41, SNRPC, CTCF, HAUS7, OPA1, TRAPPC8, RRP15, POLR3H, NSMCE3, UTP18, WDR12, MST1, NPAT, OSTC, RPL35, DHX9, PRPF31, CENPE, GTF3A, ILF2, CDC5L, SNRPB, CD8B, USP5, EEF1B2, PPWD1, TIMCC, DDOST, CDC40, KRT86, AKIRIN2, CWF19L2, FAM32A, SMU1, RPL21, EFTUD2, SNRNP200, ANAPC5, CENPA, UTP23, MT1E, URM1, PRPF18, COX17, INTS5, PSMC3, PRPF19, DDX52, KAT8, MED17, NFS1, ILF3, SPCS2, DCLRE1B, SF3A1, EP400, ELP5, CSTF3, RPN1, ATP6V1B2, NOP9, SDHC, DDX18, RSL1D1, KLC2, NUBP2, RPS3, NUP155, SMC5, BUB1B, WBP1, FBL, NUP98, ERCC3, INTS7, DCTN6, GRWD1, NOL11, TTK, SF3A3, UBA3, PGD, CCNK, EIF4A1, RPL28, RPLP1, VPS51, SMC2, SRCAP, RPL37A, SDHD, SRSF7, DPAGT1, SPCS3, KIF11, RPL38, CRIPTO, PPP1CB, IPO11, PHB1, KANSL3, SMG6, POLD1, EXOSC9, DGCR8, LSM6, RBM14, GTF2H3, NOP56, NUP133, CMTR1, NELFA, FTSJ3, MED21, PKMYT1, WDHD1, URI1, RPS16, RPA2, USP36, MRPS34, CPSF2, PSMD7, EIF1AX, NDUFB9, MED7, KIF23, MTBP, HIRA, DCTN2, PSMC4, INTS9, SNAPC2, PSMD8, AK6, RPF2, HMGCS1, PSMA4, HAPLN2, RBBP8, MED11, RPLP2, POLR1B, UBA2, RPS4X, VCP, USP39, SF3B1, LYRM4, DCTN5, UBE2I, UTP20, PAFAH1B1, SART1, GTF2H2, NOLC1, MRPS22, CDT1, WDR7, TRRAP, PNN, PSMD1, GTF3C4, NUBP1, MRPL27, NCBP2, RPSA, PLRG1, FSAF1, PSMB3, PLK1, PIK3C3, PRMT5, TMEM258, EIF4G2, TOMM40, RTCB, CDCA5, UBA1, ARCN1, BORA, GRPEL1, DUT, POLE2, MED14, KANSL2, RPP40, NDUFS5, PRELID1, HYOU1, TELO2, DHX37, TOMM20, EFL1, MAK16, NAPA, MRPL38, PPIL4, HMGN2, TBL3, UTP4, RFC4, TPI1, WDR55, TRAPPC4, POLR3C, PSMA7, AHCY, TRMT5, UTP6, EIF3E, NRF1, FDX2, POLR3B, WDR33, LONP1, NUTF2, DDX56, PPP1R10, RPS28, COPG1, PDRG1, PCBP1, FDPS, EIF3I, TUBGCP4, RIOK2, THG1L, ELP6, PRPF38A, PSMA5, RBM42, GUK1, TRNT1, TFRC, TXNL4A, CHMP2A, RBM19, EIF2B1, TTF1, RPL10A, CSNK2B, BIRC5, RPS13, MFAP1, NUP88, BOP1, MMS19, SNUPN, GGTLC2, POLD3, TIMM13, ATP6V1H, RPS19, TSEN2, MCM3, RPS11, CDC73, MRTO4, RAD51, DDX23, KIF20A, UXT, FNTB, XAB2, TOP3A, YBX1, FARSA, CHAF1A, ABCB7, NOP2, RAE1, DYNLRB1, TTI2, PI4KA, YKT6, ATP6AP2, CSE1L, PNPT1, USP17L5, ACTG1, WDR82, ISCU, POLR3K, RAD17, PAM16, TTC1, NHP2, FCF1, VPS28, RRM1, DNAJA3, DDX59, HNRNPL, XPO5, PISD, UBAP1, PSMB6, WDR5, KAT5, SDE2, DDX24, UBE2M, NMD3, VARS2, NUP205, GTF2E2, CTR9, IMP3, CHAF1B, TAF2, PSMA6, EIF2B3, PGK1, TNPO3, RPL26, U2AF2, MPHOSPH10, ATP6V1E1, CPSF4, ISG20L2, LTV1, RPAIN, RPL11, DDX20, NUS1, MAT2A, SNRNP25, EXOSC3, DDX46, MCM2, ZNF559, INTS1, TBP, SFSWAP, DMAP1, GPN2, RPS20, OSBP, SPC25, TTC27, LUC7L3, RPL18A, BCL2L1, DDB1, POLR1H, RPP14, INCENP, SUGP1, CENPW, RPS2, RPAP3, TRAPPC11, GTF2E1, PAF1, BRF2, MIS12, MIS18BP1, RPE, PAXBP1, GABPA, ZNF335, CCT2, TEX10, ISY1, DNMT1, PRPF4, DONSON, SRSF2, HAUS8, TOP2A, PTPN23, OGT, ANKLE2, RBM25, VMA12, CCDC59, SUPT16H, PDCD2, POLR2K, SEC61A1, PPP2R3C, CHERP, BCAS2, CINP, MRPL41, SRP54, GAPDH, EIF1, NFYB, CTDP1, CAPZB, PRPF3, TERF1, SLC25A3, SNW1, VPS41, POLR2D, SRP9, RPL34, GTPBP4, NDOR1, LCE1E, POLR3E, RPL37, SARS2, PRPF38B, CDC20, UTP11, PES1, PNO1, EXOC1, CDC16, UPF2, ZRSR2, RPL27, DDX21, VMP1, DHX33, WDR25, MED29, EIF2S3, RTF1, TTF2, SRSF3, SMAGP, ZC3H18, SUPV3L1, MOCS3, SDAD1, RPLP0, FOXD4, RBM17, PMF1, RCL1, BYSL, SNRPF, EEF2KMT, PPA1, TBCC, SNRPG, WDR77, CCT7, CDC7, UBL5, RPL12, RPL36, MAD2L1, SEC63, TPT1, PFN1, MRPS18A, PFDN6, SSRP1, RPL35A, AURKA, RACGAP1, RPS12, ALG1, CENPN, RPS10, POLE, KANSL1, ZCCHC9, AGAP6, SEC61G, BANP, CCNB1, HSPE1, CLEC18C, NPM1, ATR, GTF3C1, MRPL21, ISCA2, RBBP6, SF3B3, SRPRA, DNM2, PRAMEF18, CTNNBL1, DDX54, VDAC1, PFDN2, DHX16, MDN1, EIF2B5, PCBP2, HAUS6, NDUFAB1, SLU7, RPA3, FNTA, BRF1, RPP38, RPL18, U2SURP, CEBPZ, STX5, MRPS10, UBE2L3, FNBP4, NAA25, GTF3C2, EIF4A3, RPS7, FARSB, RNMT, DNTTIP2, WNK1, RPL14, DPH3, CKAP5, DHX8, RPS23, SCFD1, NUP62, TIMM29, RBMX2, ABT1, LCE2A, DHPS, HNRNPC, RPS27A, RPL32, SENP6, RPS25, RBM28, TSR1, RPS18, MED30, THOC7, PPIA, TP53RK, POTEM, EIF2S2, METTL16, GEMIN8, TCP1, DDX11, MYBBP1A, COG3, WDR3, SAE1, CIAPIN1, ACIN1, CNOT3, TIMM9, GEMIN6, PPAN, AHCTF1, SMG5, CPSF6, TAF12, EEF1G, NOC2L, LILRA6, SIN3A, METTL14, MAGOH, AFG2A, CDK1, ALG14, IMP4, RFC3, TTI1, NAA15, PSMB4, NRDE2, GOSR2, LIN52, DDX47, NSL1, RPL31, NUP93, COPS4, PPP1R15B, ANAPC11, GPN1, FBXO5, DHDDS, PRPF6, HGS, DNAJC9, PRELID3B, POP1, MEPCE, CENPT, MRPL49, DSN1, TARDBP, PSMC1, TGS1, CDC23, SEC16A, ZC3H8, PTCD3, COPS5, NOP16, NUP43, RUVBL2, MFN2, EIF5, ETF1, RNF20, MARS2, GPN3, NCAPD3, EIF3D, MRPL45, HAUS3, AQR, MVK, NKAP, SMC4, ATP6V0C, SURF6, RANBP2, NPLOC4, CDK7, TBCD, MRPS5, RPL23, ELAC2, NSF, GTF2F1, NUP54, PSMD4, HAUS4, PPP1R11, PSMG3, NUP85, POLR2L, MAD2L2, VPS72, RBMXL1, SFPQ, DIMT1, ECT2, RPS5, NSA2, TAF1, TRAPPC1, POLR1F, LSM5, HSPA5, RBBP5, MRPL55, HINFP, PSMD14, INTS2, NUP107, RFC5, NUP214, ZBTB17, RPL9, WDR46, NCAPH, KPNB1, ATP6V1F, ARGLU1, CWC22, RPL30, TPX2, SNAPC5, EIF2B2, NOC3L, MRPL34, ZNHIT6, CDCA8, PRAC1, PPP1R7, PPP1R8, SAP30BP, EXOSC5, GGPS1, NUP153, EXOSC4, RPL8, HMGCR, SETD1A, HCFC1, EMC7, C9orf78, PDPK1, UPF1, RPL27A, PAK1IP1, XRCC5, RINT1, SMC6, PWP2, ATP6AP1, NUDCD3, ACTR10, POLR2I, GEMIN4, TRAPPC5, PRP4K, CHCHD1, HAUS1, TIMM44, BDP1, TPR, ERCC2, COPA, COPS2, RPL36A, FEN1, GTF2B, TADA2A, SPDL1, MED9, RPS19BP1, COX6A1, RPL6, ZMAT2, LSM3, KIN, USPL1, NCAPG2, GPS1, CDC42, NUFIP1, KNL1, PRC1, PSMD13, RSL24D1, CLNS1A, CUL1, RPL3, POLR2E, EIF2S1, PHF5A, PSMC6, SS18L2, LSM11, MNAT1, CACTIN, POLR1A, CLTC, SF3B4, SRPRB, PDCD7, BUD31, DDX27, BMS1, GTF2A2, SART3, DCTN3, MRPS14, CLSPN, POLR1E, IFITM3, RPP30, WBP11, POP5, C19orf53, RRN3, MRPL53, UBR4, EIF3G, TSR2, TIMM23, RRP1, CCT3, NIFK, COPS8, PSMA3, LETM1, DDX55, EIF5A, MRPL43, MED8, HNRNPK, CHEK1, GAR1, PREB, MTOR, NXF1, GTF2F2, MED6, TAMM41, UTP3, TBCB, DAP3, SYMPK, TAF8, MRPL57, RFC2, METTL3, NEDD8, YTHDC1, RPAP2, POLR2H, SRP14, POLD2, ORC1, RPS8, DCTN4, EXOSC2, ZBTB11, CCT5, MED26, GPR61, EAPP, MAX, TOP1, HJURP, SPRYD4, ARL2, NAA50, CENATAC, TRAIP, SMC3, SRSF11, NACA, RASA4, SPC24, WDR75, SF3A2, GINS2, DHX36, POLR3F, SSU72, FIP1L1, SOD1, MED22, NVL, TFB2M, DYNC1H1, HSPD1, NOB1, EXOSC7, EIF3M, TUBG1, EIF4E, CSTF1, RRP12, NOP10, CLP1, PSMD6, EIF3B, PLA2G10, LENG8, SNU13, MED31, HNRNPM, SMARCB1, ESPL1, SNAPC1, RPL13, YY1, ARIH1, SPOUT1, IPO7, THOC5, NUDC, ATP6V0D1, MED20, IGBP1, LAS1L, MRPS21, NUF2, RBMX, GTF2H1, POP4, EIF3A, MCM6, SNRNP70, ACTR1A, TAF10, THOC1, BUB1, MOB4, XRN2, GLE1, MIS18A, PPIAL4G, CPSF1, NDC80, PABPC1, PCID2, SEH1L, PRMT1, TFIP11, POLR2B, OIP5, PPAT, HYPK, SNRNP35, EXOC3, PMPCA, TAF7, AFG3L2, MCRS1, SRSF10, CEP192, RPL36AL, POLR2F, USP37, CCNA2, CCDC174, ROMO1, SACM1L, RANGAP1, NOP14, AQP7, EMC3, BPTF, COQ4, RPL7, RPTOR, BRIX1, NAA10, TUBA1C, GINS1, SASS6, MLST8, SMNDC1, PSMD2, RPL23A, TOPBP1, RRP9, ZPR1, PUF60, UBTF, CENPI, MRGBP, ALYREF, DR1, KTI12, USP8, PSMB7, ANAPC2, ALG2, HNRNPU, DIS3, PSMB2, KCMF1, MZT1, ATP6V1D, EXOSC6, TXN, WDR70, PGS1, NAT10, GTF2H4, MCM3AP, NUCLEOLIN, XPO1, RBM39, NIP7, CCNH, CDK2, PRPF40A, SNRPD2, SYS1, CCT4, COPB2, TRIAP1, ELP2, MAGEA6, SYF2, PWP1, PSMB5, RPS15, WDR36, TICRR, PSMD12, POMP, TAF1C, HMGA1, PFDN5, ATP2A2, TIPIN, NCAPG, TUBB, CCDC86, NUDT21, PPIL2, SPRTN, ACTR2, PRIM1, GPKOW, CDC123, RNGTT, DTYMK, EIF4B, ANAPC4, RBM8A, ALG13, SNIP1, AAMP, PMPCB, TOMM22, INO80, SNRPA1, GNL2, RPN2, FAU, XRCC6, NOL10, SKA3, BANF1, SLC35B1, RCC1, PGAM4, RIOK1, SRFBP1, MRPL10, CHCHD4, PRPF8, SPDYE1, ARPC3, DDX51, TAF5, MED18, PPIE, SNRNP40, POLR3A, POLR1C, COPS3, DDX42, SON, DNAJC17, NOPCHAP1, RRP7A, NRBP1, RACK1, ABCE1, TTC4, BUB3, ZNF492, GINS4, GTF3C5, PGAM1, STX18, UBE2N, ORC6, GMPPB, TSEN54, TINF2, SAMM50, GINS3, RPL7L1, PSMA2, VPS18, SF3B5, RPS21, PELP1, NAA20, CCT6A, SRP68, TUBGCP2, RAD9A, RPL13A, DHX38, RPL5, PSMG4, SDHAF2, RPL10, AURKB, HDAC3, TXNL4B, DBR1, UBA52, POLR2C, ZNHIT2, GSPT1, IPO9, THAP1, RPS6, NGDN, MCM10, ABCF1, DHX15, GEMIN5, EIF2B4, WDR18, LRR1, COPS6, TUBGCP6, RPS15A, UQCRQ, TAF6, AFG2B, GBF1, IPO13, MYC, GNL3L, LSM10, ACTL6A, ICE1, ZNF574, ZNF407, TUBGCP5, MRPL4, ATP6V1C1, INTS8, NUP160, MMS22L, ATRIP, ELP3, ZMAT5, EEF1A1, CYCS, CTU2, KRR1, NCAPH2, CDC6, ZBTB35, RPL19, GTF2A1, SMG1, ACTR6, RPF1, LCE1A, OSGEP, DYNC1I2, CDK9, NDUFAF8, RHOQ, SRRT, ZNF830, RABL2A, RFT1, WDR74, USP10, POLA1, PPIL1, RPL4, CENPK, LSG1, RBX1, PLK4, BUD13, NDUFB3, ERH, RPL15, PPP1R2, WEE1, IK, URB1, URB2, POLR2G, ANAPC1, GNL3, EXOSC8, SBDS, COPZ1, NFYC, EEF2, CPSF3, RPL17, PHB2, COPE, YJU2B, HTATSF1, TRMT112, NCBP1, TONSL, LSM4, CCAR1, PDAP1, EIF3H, PSMA1, CCT8, CRCP, CENPC, POTEI, NOM1, ALG11, POP7, SNRPD3, UBB, CHMP4B, ALDOA, RMP64, SNF8, LSM7, SLC7A6OS, SF3B2, SHQ1, NOP58, HNRNPH1, TUT1, SRSF1, RPS14, SRBD1, ACTR8, ATP6V1G1, RABGGTB, SNAPC4, RRS1, NOL12, KRT8, RPP21, UQCRH, EIF1AD, DNAAF10, TMA16, TAF1B, PTPA, SKIC8, NLE1, SBNO1, RPL7A, SGO1, DENR, TIMM10, GFER, ARMC7, SUPT6H, DKC1, RPL24, RBM48, CIAO1, HEATR1, DDX6, PPP1CA, RPAP1, MED27, HAUS5, ATP1A1, PKM, RAN, RBM22, NCAPD2, PABPN1, SLC39A7, SNAPC3, NOL6, KIF4A, EXOSC10, MED4, GTF2H2C, EIF6, SMARCE1, TANGO6, CDC26, RUVBL1, ATP6V0B, PSMC2, TUBGCP3, ADSL, TUBA1B, SNRPD1, RAD51C, RPA1, CDC45, CCDC107, TRAPPC3, SRRM1, NEDD1, RNPS1, EIF4G1, POLA2, ESF1, RPS9, AIRIM, DDX10, ELL, PHAX, MCM5, HSPA9, PSMC5, MRPS16, VMA22, ECD, MASTL, PDCD11, PCNA, EIF3F, AATF, WDR43, YEATS4, HUWE1, MED28, NPIPA5, UTP15, GMPS
Column: 12864_2021_8129_MOESM1_ESM.xlsx-FiPer_Average-ensemble_id

Paper: PMC8597285 (part 4 of 11)
